Source: Rummagene, which extracts columns of genes from supplementary tables. Genes are given as human symbols even where the study used another organism, and not in the table's order.

Genes (219): ZAR1, HEY1, LRRC24, CHRNA6, TBX3, RPGRIP1, SPATA31G1, MEX3B, IRF2BP1, SCNN1A, FEZF1, WDR1, SPECC1L, ST8SIA1, FBXL13, ADRB2, EXOSC3, CHST13, AHDC1, TEAD3, PIPOX, CD8B, IFT140, PLPPR2, CA5A, SLC39A14, AGO2, PRDM16, PKN3, WNT7B, FOXE3, PRR5-ARHGAP8, ALK, BFSP1, CHCHD6, RBMS1, ZFTA, RDH12, ZNF385D, HSD17B1, TM6SF1, ABAT, VAV2, ARHGEF10, STMN3, UMODL1, RNASET2, TMPRSS9, RAB5IF, ZSWIM6, TDRP, CDC25B, PRR5, ADAMTS2, SACK1D, NKX6-2, METTL22, SYNGR1, EBF2, NFIC, PIM3, PPT2, ARHGDIA, SYNM, NFATC1, DMPK, SH2B2, GATA3, ARF5, ZFR2, FUZ, ZRANB3, CFLAR, KDM4B, CIC, ACOT7, RSPH6A, DSCAM, PPFIA3, HES1, LGI4, G3BP1, LY6G6D, CDH4, ITGBL1, LIN28A, CBX4, SLC24A4, RAB11FIP3, LRP8, TNFRSF6B, NIBAN2, ARHGAP45, CEBPZ, ALOX12B, MCOLN3, CDC25C, PAX2, SSU72, CRYBG1, MAPK11, WFIKKN1, ADGRD1, RHOBTB1, CIART, SP8, DDAH2, ENO3, RABL6, NDRG3, OR13A1, IGDCC4, NEFM, ZFHX3, TRIM17, FAM228A, FLOT1, CDC23, CA3, RAB34, MYT1L, RERE, ARHGEF17, CD83, ARRDC4, ESPN, PEPD, RHBDD1, SHROOM1, ZNF703, ACTN4, PRUNE1, MAD1L1, EPHA6, ATG16L1, HNRNPH1, SETX, CD151, GTF3C5, ARC, HIPK2, JAG2, GLIS3, SPHK2, PRKD2, CEP89, H2AC1, SLC9D1, TBX1, CLIP1, PLXNB2, DENND1A, NCAM2, DOCK6, CACNA1E, PIEZO1, LYNX1-SLURP2, CASZ1, PLCH2, WNT3, PRCC, ATP2C2, ZNF787, E2F8, HDGFL1, SIL1, EHBP1L1, SEPTIN9, LDLRAD2, ACOX2, RASGEF1C, SH3BP2, ABCC6, SLC7A4, NEK6, MLLT1, GPBAR1, RNH1, CERCAM, BAIAP2, SBNO2, TAPT1, GP6, TAFA2, ETFB, RASGRF2, HSPG2, RBM38, ZNF274, PTPRZ1, GTF2IRD1, ANGPTL8, INO80, CSNK1G2, MSRA, PIK3CB, RETREG1, ZNF385A, DNAI3, SMIM22, GATA5, KCNS3, MZB1, PDX1, EMILIN3, FANCI, HIC1, SLC22A3, GUCY2D, KLC3, PTPRO, HRC, NRTN, AKAP12, PEAR1, MYZAP, MEGF6, ZNF208, RAD52
Column: mmc2.xlsx-TableB_1-Unnamed_93
Caption: Multimedia component 2

Paper: PMC8353413
